Paper: PMC6754775
Gene lists read by software from the paper's tables and supplementary files (Rummagene). Names were converted to human gene symbols, whatever the organism studied; row order is not kept.

Column: v1.xml-Table_3-Gene
Genes (49): BDNF, C1QA, C5, CCL2, CCRL2, CD14, CD180, CD4, CD40, CD74, CD86, CDK1, CRP, CRYBB1, CSF1, CXCL16, CXCL8, CXCR2, DNMT1, DNMT3A, EGR1, EPHX2, FFAR1, FFAR2, FFAR4, GAD1, IFIT3, IL10, IL1B, IL1RN, IL6, ITGAM, ITGB5, LY86, MBP, NOS2, P2RY12, P2RY6, RELA, RPL19, SELPLG, SLC2A5, TGFB1, TGFBR1, TLR2, TNF, TNFRSF1B, TPI1, TYROBP
